Paper: PMC13669344 (part 2 of 11)
Gene lists read by software from the paper's tables and supplementary files (Rummagene). Names were converted to human gene symbols, whatever the organism studied; row order is not kept.

Column: 41467_2026_76814_MOESM2_ESM.xlsx-PTB_DGE_gene_lists__PTB_DGE-Unnamed_4
Genes (1314): AAGAB, ABHD17A, ABI3BP, ACSF3, ACTR3, ADAM12, ADAM19, ADAM28, ADAM8, ADAMDEC1, ADAR, ADCY7, ADD3, ADRA2A, AEN, AGAP2, AGAP9, AIM2, AKAP11, AKAP8, AKNA, AKT3, ALDOC, ANAPC5, ANKRD10, ANKRD12, ANKRD13D, ANKRD20A1, ANKRD36, ANKRD36B, ANKRD36C, ANKRD44, ANKZF1, ANP32B, ANTXR2, ANXA2R, ANXA6, AP1G2, APBA3, APBB1, APBB3, APOBEC3C, APOBEC3D, APOBEC3G, APRT, ARF6, ARGLU1, ARHGAP15, ARHGAP25, ARHGAP30, ARHGAP4, ARHGAP45, ARHGAP9, ARHGDIB, ARHGEF1, ARHGEF3, ARID5A, ARIH2, ARK2N, ARL6IP5, ASH1L, ASNS, ATAD2B, ATAD3A, ATF4, ATF7IP, ATM, ATP11B, ATP13A1, ATP2A3, ATP5MC2, ATP8B2, ATXN2L, ATXN7, AURKAIP1, B3GAT3, B4GALT3, BACC1, BAGE3, BANK1, BATF, BATF3, BCAS4, BCL11B, BCL2, BCLAF1, BHLHE40, BICDL1, BIN1, BIN2, BIRC3, BIRC5, BIRC6, BLK, BLNK, BMERB1, BMI1, BMS1, BORCS8, BRD2, BRD4, BTBD6, BTF3, BTG1, BTN3A1, BTN3A3, BUB3, C12orf57, C12orf75, C16orf54, C1QBP, C1R, C1S, C3, C4orf46, C8orf74, C9orf40, C9orf78, CALHM2, CALML3, CAMK2D, CAMK4, CAPN15, CARD11, CARD8, CASP8, CBX3, CCDC107, CCDC47, CCDC50, CCDC66, CCDC71L, CCDC80, CCDC88B, CCDC88C, CCL19, CCL2, CCL21, CCL4L1, CCL5, CCND2, CCNL1, CCR4, CCR6, CCR7, CCT7, CD19, CD2, CD200, CD22, CD247, CD248, CD27, CD28, CD37, CD3D, CD3E, CD3G, CD40LG, CD48, CD5, CD53, CD58, CD6, CD69, CD7, CD79A, CD79B, CD8A, CD96, CDC14A, CDC25B, CDC42EP3, CDC42SE1, CDC42SE2, CDK11A, CDK12, CDK13, CDKN1B, CDKN2D, CEP85L, CERK, CGB2, CGGBP1, CHD2, CHIC2, CHKB, CHMP7, CHRFAM7A, CHST15, CIB1, CILP, CKS1B, CLDND1, CLEC10A, CLEC17A, CLK1, CLPP, CLSTN3, CLU, CMC2, CMKLR2, CMTM1, CMTR1, CNN2, CNOT1, CNOT2, CNOT6L, CNOT7, CNTRL, COA1, COL16A1, COL1A1, COL1A2, COL3A1, COL5A2, COL6A1, COL6A2, COL6A3, COPS8, CORO1A, COTL1, CP, CPNE1, CPNE5, CPSF6, CRKL, CRLF3, CSK, CSNK1G2, CST7, CSTF3, CTBP1, CTHRC1, CTLA4, CTSW, CUL1, CUTA, CXCL13, CXCL9, CXCR3, CXCR4, CXCR5, CXXC1, CYBC1, CYFIP2, CYLD, CYP1B1, CYP26B1, CYP2A6, CYP2D7, CYTH1, CYTH4, CYTIP, DAZAP1, DCK, DCLRE1C, DDX11, DDX17, DDX39A, DDX39B, DDX5, DDX50, DEF6, DEK, DENND1B, DENND1C, DENND2D, DENND4B, DERL1, DGKA, DGKZ, DHPS, DHX9, DIDO1, DIMT1, DNAJC5, DNASE1, DOCK10, DOCK2, DPYSL3, DRAP1, DTX3, DUSP2, DUSP5, DUX4, DYRK1A, DYRK1B, DYRK2, EAF2, EBF1, EEF1B2, EEF1D, EEF1G, EEIG1, EHD1, EIF3D, EIF3F, EIF3H, EIF4B, ELK3, ELK4, ELL, ELMO1, ELMO2, ELOA2, ELOVL5, EMB, EMILIN1, EML2, EML3, ENO1, ENO2, ENTPD4, EOMES, EPB41, EPC1, EPM2AIP1, EPS15, ERAP2, ERBIN, ETS1, ETV3, ETV6, EVL, EXOC3L4, FABP1, FAM107B, FAM117A, FAM193B, FAM3C, FAM78A, FAP, FAU, FBL, FBLN2, FBN1, FBRS, FBXL8, FBXO24, FBXO44, FCF1, FCHO1, FCHSD2, FCMR, FCRL1, FCRL3, FCRL5, FDCSP, FDPS, FGD3, FGFR1OP2, FIZ1, FLAD1, FLOT2, FLT3LG, FMNL1, FMO1, FNBP1, FNBP4, FRG1, FSCN1, FUBP1, FUS, FYB1, FYN, G2E3, G3BP1, GAGE10, GALR3, GATA3, GATAD2B, GBP1, GBP2, GCSAM, GEM, GFI1, GFPT2, GIMAP4, GIMAP7, GLS, GMFG, GNB5, GNG2, GOLGA8A, GPR174, GPR18, GPR183, GPR52, GPSM3, GRAP, GREM1, GRK2, GRK6, GSDMB, GSDMD, GTF3A, GTPBP1, GZMA, GZMB, GZMK, H1-10, H1-2, H1-3, H1-4, H1-5, H2AC11, H2AC12, H2AC13, H2AC14, H2AC16, H2AC17, H2AC19, H2AC21, H2AC6, H2AC8, H2BC10, H2BC11, H2BC12L, H2BC13, H2BC14, H2BC15, H2BC17, H2BC18, H2BC26, H2BC3, H2BC4, H2BC5, H2BC6, H2BC7, H2BC8, H2BC9, H3C1, H3C10, H3C11, H3C12, H3C13, H3C15, H3C2, H3C3, H3C4, H3C7, H3C8, H4C1, H4C12, H4C13, H4C15, H4C2, H4C3, H4C4, H4C5, H4C6, H4C8, H4C9, HAPLN3, HCLS1, HDAC10, HDAC7, HECA, HELB, HERC4, HIGD2A, HINT1, HIVEP1, HIVEP2, HLA-DOB, HLA-F, HMCES, HMGA1, HMGB1, HMGB2, HNRNPA1, HNRNPA2B1, HNRNPA3, HNRNPD, HNRNPDL, HNRNPF, HNRNPH1, HNRNPH3, HNRNPR, HS3ST3B1, HSH2D, HSPG2, HVCN1, HYOU1, ICAM3, ICOS, IDO1, IFI16, IFITM1, IFNAR2, IGLL5, IKBKE, IKZF1, IKZF3, IL16, IL18R1, IL21R, IL24, IL27RA, IL2RB, IL2RG, IL32, IL7R, ILF3, ING1, INPP5D, INTS6L, INTS8, IP6K2, IRF3, IRF4, IRF7, IRF8, ISG20, ISLR, ITGA4, ITGAL, ITGB7, ITK, ITM2C, ITPKB, IWS1, JAK1, JAK3, JARID2, JAZF1, JMJD7, JPT2, KAT7, KCNA3, KCNK12, KCNN4, KDM1A, KDM2A, KDM2B, KDM4C, KDM5D, KDM7A, KHSRP, KIF22, KIF2A, KIR3DL1, KLC1, KLC2, KLF12, KLHDC4, KLRB1, KLRG1, KLRK1, KMT2A, KMT2B, KMT2E, KRAS, KRTAP10-3, KRTAP12-3, KRTAP20-3, KRTAP4-7, KRTAP5-8, LAG3, LAT, LAT2, LAX1, LBR, LCE1D, LCK, LCP1, LDB1, LDHB, LDLRAD4, LEF1, LENG8, LFNG, LGALS2, LIMD2, LIME1, LMNB1, LMO1, LONP1, LOXL1, LPAR2, LPIN1, LPXN, LRCH4, LSM14A, LSM7, LSP1, LTB, LUC7L3, LUM, LY75, LYRM2, LYST, MAL, MALT1, MAP3K14, MAP4K1, MAP4K2, MAP4K4, MAPK8IP3, MAPKAPK2, MARCHF6, MARCKSL1, MARF1, MAST3, MAT2B, MAZ, MBD2, MBNL1, MCM2, MCM5, MCMBP, MCOLN2, MDM4, MDN1, MEAF6, MED15, MEF2C, MEGF8, MEMO1, MEPCE, MFNG, MIDEAS, MIF, MIGA2, MKI67, MKRN1, MLLT6, MMP2, MMP9, MOB3A, MPZL1, MS4A1, MSC, MSI2, MSTO1, MTMR1, MTREX, MXRA5, MYBL2, MYC, MYCBP2, MYH9, MYO1G, MZB1, NAA15, NACA, NAP1L1, NAP1L4, NASP, NBPF15, NBPF19, NCBP2, NCK2, NCOA5, NCOR1, NDE1, NDST2, NELL2, NFATC1, NFATC2, NFATC2IP, NFE2L3, NFKB2, NFYA, NHERF1, NHP2, NIBAN1, NIBAN3, NICN1, NIN, NIPA1, NIPA2, NKG7, NLGN2, NLRC3, NLRC5, NLRP1, NOL11, NONO, NOP53, NOP58, NOTCH2NLA, NPAT, NPFFR1, NPIPB3, NPIPB6, NPM1, NSUN5, NUB1, NUCKS1, NUCLEOLIN, NUP88, OCIAD2, ODC1, OFD1, OGA, OGT, OPTN, OR10G3, ORAI2, OSBPL10, OTUD3, P2RX5, P2RY8, PABIR2, PABPC1, PACS1, PAPLN, PARP1, PARP8, PATZ1, PAX5, PAXX, PBXIP1, PCED1A, PCED1B, PCF11, PCID2, PCNT, PCNX1, PCNX2, PCOLCE, PCSK7, PDCD4, PDCD5, PDE4D, PDGFRA, PDK1, PDPN, PEA15, PELP1, PEX3, PFKP, PFN1, PGF, PGGHG, PHAX, PHC3, PHF1, PHF11, PIEZO1, PIGL, PIK3C2B, PIK3CD, PIK3CG, PILRB, PIM2, PIP4K2A, PKIG, PKN1, PLAC8, PLCG1, PLCG2, PLCL2, PLEC, PLEKHF2, PLEKHO1, PLP2, PLSCR3, PLXDC1, PNISR, PNKP, PNN, PNP, PNRC1, PNRC2, POC1B, POLD4, POLI, POLR3K, POM121C, POSTN, POU2AF1, POU2F2, POU5F1, PPA1, PPAT, PPM1K, PPP1CC, PPP1R18, PPP1R2, PPP1R35, PPP1R9B, PPP2R2A, PPP2R5C, PPP3CB, PPP3CC, PPP3R1, PPP4C, PPP4R2, PPP4R3A, PPP4R3B, PPP6R1, PRAMEF6, PRDM1, PRDX2, PRELID1, PRELID3B, PRF1, PRIM2, PRKCB, PRKCH, PRKD2, PRKDC, PRKX, PRMT8, PRPF3, PRPF38B, PRPF39, PRPF6, PRR5, PRRC2C, PRRX1, PSD4, PSIP1, PSMB9, PSME1, PSPC1, PSTPIP1, PTGDR, PTK2B, PTMA, PTP4A2, PTPN6, PTPN7, PTPRC, PTPRCAP, PVRIG, PYCR2, PYGO2, PYHIN1, R3HDM2, R3HDM4, RABEP2, RAC2, RAC3, RACK1, RALGPS2, RAN, RANBP1, RANBP9, RARRES2, RASA2, RASA3, RASA4, RASAL3, RASGRP2, RASSF2, RBBP4, RBM12, RBM14, RBM18, RBM33, RBM38, RBM39, RBM4, RBP5, RCAN3, RCSD1, RELB, RESF1, REXO4, RFX5, RGS14, RGS19, RHBDF2, RHOF, RHOH, RHOT2, RIF1, RIGI, RIPOR2, RNASEH2B, RNASEH2C, RNF121, RNF144A, RNF166, RNF167, RNF181, RNF223, RNF4, RNF44, RNPS1, ROBO1, RPA2, RPAP3, RPL10A, RPL11, RPL12, RPL13, RPL13A, RPL14, RPL15, RPL17, RPL18, RPL18A, RPL19, RPL21, RPL22, RPL22L1, RPL23, RPL24, RPL26, RPL27, RPL27A, RPL28, RPL29, RPL30, RPL31, RPL32, RPL34, RPL35, RPL35A, RPL36, RPL36A, RPL36AL, RPL37, RPL37A, RPL38, RPL39, RPL4, RPL41, RPL5, RPL6, RPL7, RPL7A, RPL8, RPL9, RPLP0, RPLP1, RPLP2, RPS10, RPS11, RPS12, RPS13, RPS14, RPS15, RPS15A, RPS16, RPS17, RPS18, RPS19, RPS2, RPS20, RPS21, RPS23, RPS24, RPS25, RPS26, RPS27, RPS27A, RPS28, RPS29, RPS3, RPS3A, RPS4X, RPS4Y1, RPS5, RPS6, RPS6KA3, RPS6KB2, RPS7, RPS8, RPS9, RPSA, RSF1, RSRP1, RTP2, RUBCNL, RUMY2, RUNX2, RUNX3, RUVBL2, S100B, S1PR3, SAAL1, SAMD1, SAMD10, SAMD3, SAP25, SARAF, SART3, SASH3, SBF1, SBNO2, SCAF11, SEC31B, SECISBP2, SELENOM, SELL, SEMA4D, SEMA7A, SENP6, SENP7, SEPTIN1, SEPTIN6, SEPTIN7, SEPTIN9, SERBP1, SERGEF, SERPINB9, SERPINF1, SERTAD2, SESN3, SF1, SF3A3, SF3B2, SF3B3, SFI1, SFPQ, SFRP2, SFSWAP, SFXN1, SGPL1, SH2D1A, SH2D2A, SH3BP1, SH3KBP1, SHFL, SHMT2, SIDT1, SIGIRR, SIGLEC10, SINHCAF, SIPA1, SIRAL2, SIRPG, SIRT6, SIT1, SLA2, SLAMF1, SLC16A7, SLC17A9, SLC20A1, SLC25A6, SLC27A4, SLC2A6, SLC33A2, SLC35E2B, SLC38A1, SLC39A14, SLC7A6, SLC9B2, SLFN12L, SLFN5, SLMAP, SMAP2, SMARCB1, SMARCE1, SMC1A, SMCHD1, SMG1, SNCG, SNED1, SNRNP70, SNRPA1, SNRPD2, SNU13, SNX22, SOCS1, SOCS5, SOS1, SP1, SP100, SP110, SP140, SP140L, SP2, SP7, SPAG11A, SPATA13, SPATA24, SPATA31A6, SPDYE16, SPIB, SPOCK2, SPPL2B, SRSF1, SRSF10, SRSF11, SRSF2, SRSF3, SRSF5, SS18, SSBP4, SSRP1, ST6GAL1, STAMBPL1, STAT4, STAT5B, STEAP1, STING1, STK10, STK17A, STK17B, STK4, STMN3, STRA6, STRBP, STX16, STX1B, STXBP5, SUCO, SULF1, SULF2, SULT1A4, SUMO2, SUN2, SUSD3, SYMPK, SYNRG, SYTL1, SYVN1, TAB2, TADA2B, TAF15, TAF1D, TAF7, TAGAP, TAP1, TAP2, TAPBP, TARBP1, TARDBP, TARP, TASOR2, TATDN2, TBC1D10A, TBC1D10C, TBC1D13, TBC1D3C, TBCB, TBX21, TCEA1, TCERG1, TCF4, TCF7, TENT5C, TEP1, TESPA1, TFDP1, TGFBR3L, THAP5, THBS2, THEMIS, THY1, TIAL1, TIGIT, TIMM10B, TIMP1, TINF2, TLE3, TLK1, TLR6, TLR9, TMA7, TMC8, TMEM106C, TMEM116, TMEM119, TMEM131L, TMEM154, TMEM259, TMEM50B, TMEM71, TMPO, TNFAIP3, TNFAIP8, TNFRSF13B, TNFRSF13C, TNFRSF25, TNFSF14, TNFSF8, TNIP1, TNK2, TNKS2, TNRC6B, TOE1, TOP2B, TOX, TP53, TPI1, TPR, TRABD, TRABD2A, TRAF1, TRAF2, TRAF3, TRAF3IP3, TRAF5, TRAM2, TRANK1, TRAT1, TRIB2, TRIM22, TRIM28, TRIM52, TRIM56, TRIP12, TRIR, TRMT1, TRMT13, TSC22D4, TSEN54, TSFM, TSPOAP1, TSPYL2, TSR1, TSTD1, TTC13, TTC14, TTC39C, TTC9C, TUBA4A, TUBB, TUSC2, TUT4, U2AF2, UBA52, UBD, UBE2J1, UBE2M, UBE2S, UBE2Z, UBP1, UBTF, UFM1, UGCG, UHRF2, UPF2, UPK3BL1, UPK3BL2, URI1, USP10, USP17L11, USP17L12, USP3, USP34, USP4, USP48, UTF1, UVRAG, UXT, VAMP1, VAMP2, VANGL2, VAV1, VCAM1, VCAN, VHL, VOPP1, VPREB3, VPS13B, VPS13C, WAC, WAS, WASHC1, WDFY4, WDR1, WDR11, WDR59, WDR74, WDR77, WDR82, WIPF1, WNT8A, WTAP, XAF1, XCR1, XKR6, XRCC5, XRN1, YEATS2, YPEL3, YTHDC2, YWHAQ, YWHAZ, ZAP70, ZBED5, ZBTB17, ZBTB25, ZBTB37, ZBTB7B, ZC3H11A, ZC3H12A, ZC3H12D, ZC3H7A, ZDHHC18, ZFP36L1, ZFP36L2, ZMAT2, ZMIZ2, ZNF101, ZNF208, ZNF266, ZNF267, ZNF276, ZNF28, ZNF292, ZNF346, ZNF394, ZNF417, ZNF461, ZNF512, ZNF529, ZNF587, ZNF655, ZNF705A, ZNF723, ZNF83, ZNF845, ZNRF1, ZRANB2

Column: 41467_2026_76814_MOESM2_ESM.xlsx-PTB_DGE_gene_lists__PTB_DGE-Unnamed_5
Genes (1194): A2M, ABCA1, ABCA3, ABCA8, ABCC3, ABCC5, ABCG1, ABHD2, ABHD4, ABHD5, ABR, ACAA2, ACADVL, ACAT1, ACBD3, ACE, ACOT1, ACOT13, ACOT2, ACOX1, ACP2, ACP5, ACSL1, ACSL3, ACSL4, ACSS2, ACSS3, ACTR1A, ADA2, ADAM9, ADAMTSL4, ADAP2, ADGRF5, ADGRL2, ADH1B, ADHFE1, ADI1, ADIPOR1, ADIRF, ADORA3, AFAP1L1, AGAP3, AGBL1, AGER, AGPAT2, AGRN, AGTR2, AHCYL2, AHNAK, AIF1, AIRIM, AK1, AKAP13, AKR1A1, AKR1B1, ALAS1, ALCAM, ALDH1A1, ALDH2, ALDH3A2, ALDH3B1, ALG14, ALOX15B, ALOX5, ALPL, ANGEL1, ANK3, ANOS1, ANXA1, ANXA2, ANXA3, ANXA4, ANXA5, AOC3, AP1B1, AP1S2, AP2S1, APLP2, APOC1, APOC2, APOE, APOL4, AQP1, AQP4, AQP9, ARAP1, ARFIP1, ARHGAP10, ARHGAP18, ARHGAP29, ARHGAP44, ARHGEF10L, ARHGEF17, ARHGEF26, ARHGEF38, ARL13B, ARL4D, ARMCX1, ARMH3, ARNT, ARPIN, ARRB1, ARRB2, ARRDC3, ARSD, ARVCF, ASAH1, ASL, ASPH, ATG7, ATOH8, ATP11A, ATP13A4, ATP1B1, ATP1B3, ATP2A2, ATP5PB, ATP6AP1, ATP6AP2, ATP6V0A1, ATP6V0C, ATP6V0D1, ATP6V0D2, ATP6V0E1, ATP6V1A, ATP6V1B2, ATP6V1F, AVPI1, AXL, AZI2, B3GNT5, B3GNT7, B4GALT5, BAG1, BAIAP2, BCAM, BCAP29, BCAP31, BCKDK, BCL2L1, BIRC7, BLOC1S2, BLTP3B, BLVRA, BLVRB, BMF, BMPR2, BNIP3L, BOK, BRI3, BSG, BTD, BTNL9, C16orf89, C19orf33, C1QA, C1QB, C1QC, C1QTNF5, C1orf116, C1orf162, C1orf198, C2, C3AR1, C4BPA, C5AR1, C9orf152, CA2, CABLES1, CACHD1, CACNA2D2, CACUL1, CADM1, CANX, CAPG, CAPN3, CAPNS1, CARD6, CAT, CAV1, CAV2, CCDC9B, CCL13, CCL14, CCL18, CCRL2, CD14, CD151, CD163, CD300A, CD300LF, CD302, CD33, CD36, CD46, CD55, CD59, CD63, CD68, CD74, CD81, CD9, CD93, CD99L2, CDC23, CDC50B, CDCA7L, CDCP1, CDH1, CDH23, CDH5, CDIPT, CDK2AP1, CDKN1C, CDX1, CEACAM1, CEBPA, CEBPB, CEBPD, CEP170, CERS2, CERT1, CES1, CFAP44, CFD, CFL2, CFTR, CGN, CGNL1, CHCHD10, CHIT1, CHKA, CHP1, CHRDL1, CHST7, CITED2, CKB, CLDN18, CLDN4, CLDN5, CLDN7, CLEC12A, CLEC14A, CLEC3B, CLEC7A, CLIC3, CLIC4, CLIC5, CLIP4, CLMN, CLN6, CLP1, CLTA, CMKLR1, CNIH1, CNN3, COL8A1, COLEC12, COMT, COQ2, CORO1C, CPM, CPNE2, CPQ, CPT1A, CPT2, CPVL, CRACDL, CREB3L1, CREG1, CRIM1, CRLS1, CRTAC1, CRTAP, CRYAB, CRYL1, CSF1R, CSF3R, CSKMT, CSRNP1, CSRP1, CSTA, CSTB, CTDSPL, CTNNA1, CTNND1, CTSA, CTSB, CTSC, CTSD, CTSF, CTSH, CTSL, CTSS, CTSZ, CUEDC1, CUX1, CXCL16, CXCL17, CXCL2, CYB5A, CYBRD1, CYFIP1, CYP27A1, CYP4B1, CYP51A1, CYSTM1, DAB2, DACH1, DAG1, DAPK1, DAPK2, DBI, DBNDD2, DCSTAMP, DDAH1, DDIT3, DDRGK1, DEGS1, DENND4C, DGKH, DHCR24, DHRS3, DHRS9, DKK3, DLC1, DMBT1, DMXL2, DNAAF9, DNAJC5B, DNASE2, DOCK1, DOCK4, DOCK5, DOCK6, DOK6, DPEP2, DPH3, DPYSL2, DSC2, DST, DSTN, DUOX1, DUOXA1, DUSP1, DUSP3, DUSP6, DYNC2LI1, ECH1, ECHDC1, ECHDC3, ECM2, EDEM2, EDIL3, EDNRA, EDNRB, EEFSEC, EEPD1, EFNA1, EHD2, EIF4E, ELAPOR2, EMC3, EMCN, EMILIN2, EMP2, EMX1, ENG, ENOSF1, EPAS1, EPB41L1, EPB41L3, EPCAM, EPDR1, EPHX1, EPN1, EPS8, EPS8L2, ERBB3, ERC1, ERMAP, ESAM, ESRP1, ESRP2, ETFRF1, ETS2, ETV1, EVI5, EXD2, F3, FABP3, FABP4, FABP5, FAH, FAM162B, FAM177A1, FAM20C, FAM234A, FAM89A, FAN1, FARP1, FASN, FAXDC2, FBLN5, FBP1, FCER1G, FCGR2C, FCGR3A, FCGRT, FCHO2, FCN3, FDX1, FECH, FERMT2, FES, FGD5, FGR, FHL1, FIG4, FILIP1, FKBP15, FLCN, FLRT3, FLT1, FLVCR2, FMC1, FMN1, FMNL2, FNBP1L, FNIP2, FOLR1, FOLR2, FOS, FOXF1, FOXF2, FPGT, FPR3, FRMD4A, FSTL3, FTH1, FUCA1, FUCA2, FURIN, FXYD3, FZD4, G6PD, GAA, GAB1, GAB2, GABARAP, GABARAPL1, GADD45B, GALC, GALNT12, GALNT18, GAS2L3, GAS6, GATA2, GCA, GCHFR, GDE1, GGTA1, GGTLC2, GIPC1, GK, GLA, GLCE, GLDN, GLIPR2, GLMP, GLRX, GLUL, GM2A, GMPR, GNAQ, GNB4, GNG12, GNPDA1, GNS, GOLIM4, GPD2, GPNMB, GPR34, GPRC5A, GPX1, GPX3, GPX4, GRINA, GRN, GSS, GSTA4, GSTO1, GSTP1, GUCY1A2, GUSB, H1-0, HACL2, HADHB, HAUS4, HAVCR2, HBA1, HBA2, HBB, HBEGF, HCK, HEBP1, HEXA, HEXB, HEY1, HGF, HHIP, HIBADH, HIF3A, HINT3, HIP1, HLA-DMA, HLA-DMB, HLA-DPA1, HLA-DPB1, HLA-DQA1, HLA-DQB1, HLA-DRA, HLA-DRB1, HM13, HMOX1, HNMT, HOMER3, HOPX, HP, HPCAL1, HPGD, HS2ST1, HSD17B4, HSDL2, HTRA4, HYAL2, ID1, IDH1, IFI27, IFI30, IFI6, IFIT1, IFITM10, IFNGR1, IFT57, IGF2R, IGSF6, IL13RA1, IMPA2, IMPACT, INAFM2, INMT, IRAK3, IRF5, IRS2, IRX2, IRX3, ITFG1, ITGA3, ITGAX, ITGB2, ITGB5, ITM2B, ITPK1, ITPRID2, JCAD, JDP2, JUP, KCNAB2, KCNE3, KCNJ5, KCNMA1, KCTD12, KIDINS220, KIF13A, KITLG, KLF3, KLF4, KLF5, KLHDC8B, KLHL2, KMO, KPNA3, KRT18, KRT19, KRT7, KRT8, LACTB2, LAIR1, LAMA3, LAMA5, LAMB2, LAMB3, LAMC2, LAMP1, LAMP2, LAMP3, LAMTOR2, LANCL1, LAPTM4A, LAPTM4B, LARP4, LDB2, LDLR, LEPR, LGALS1, LGALS14, LGALS3, LGALS3BP, LGMN, LHFPL2, LHFPL6, LIFR, LILRB3, LIMCH1, LIMS2, LIPA, LMNA, LMO3, LMO7, LMTK2, LOXL3, LPCAT1, LPCAT2, LPCAT3, LPL, LRP1, LRPAP1, LRRC25, LRRC36, LRRFIP1, LRRK2, LTA4H, LTBP2, LTBR, LY96, LYSET, LZTS3, MACF1, MACROH2A1, MAF, MAFB, MAGI3, MAGT1, MAL2, MALL, MAMDC2, MAN1A1, MAN2A2, MAOA, MAP3K20, MAP6D1, MARCKS, MARCO, MARVELD1, MAST4, MAT2A, MBIP, MBLAC2, MCCC1, MCFD2, MCOLN1, MCU, MECOM, MED25, MEGF9, MERTK, MEST, MET, MFAP4, MFSD1, MFSD2A, MGAT1, MGAT4B, MGLL, MGP, MGRN1, MGST1, MGST2, MGST3, MID1IP1, MIMS2, MINK1, MITF, MLPH, MMD, MMP19, MMP28, MNDA, MOSPD2, MPND, MPP1, MPP3, MPST, MPZL2, MRC1, MRPL14, MRPL40, MS4A14, MS4A4A, MS4A6A, MS4A7, MSR1, MTCH1, MTURN, MTUS1, MUC1, MYH14, MYL6, MYL9, MYO1B, MYO5C, MYO6, MYRF, NACC1, NAGK, NAGLU, NAMPT, NANS, NAPA, NAPSA, NCEH1, NCF2, NCKAP1, NCOA4, NCSTN, NDNF, NDST1, NDUFB2, NDUFC1, NEBL, NECAB3, NEU1, NFIC, NFIX, NHERF2, NHSL1, NHSL3, NIBAN2, NINJ1, NINJ2, NKX2-1, NLN, NOP10, NPC1, NPC2, NPL, NPNT, NPTN, NR4A1, NR4A2, NRGN, NRP1, NRP2, NSDHL, NTN4, NTRK2, NUCB1, NUMB, NUPR1, OGFRL1, OLR1, OR10A4, OR2AP1, OR9G9, OSBPL1A, OSCAR, P2RX4, P2RY1, PADI2, PAPSS2, PAQR5, PAQR8, PARD6B, PCBD1, PCGF2, PCYOX1, PDCL, PDE4DIP, PDE8A, PDK4, PDXK, PEAK1, PEBP1, PEBP4, PECAM1, PEG10, PER1, PFKFB3, PGC, PGD, PHACTR1, PHKB, PHYHD1, PI4K2A, PI4K2B, PIEZO2, PIGA, PIGP, PIGR, PILRA, PITPNM2, PITRM1, PLA2G15, PLA2G4F, PLA2G7, PLAAT3, PLAUR, PLBD1, PLBD2, PLCB3, PLCH1, PLD1, PLD3, PLEKHB2, PLEKHG5, PLEKHM2, PLIN2, PLLP, PLOD1, PLPP3, PLS3, PLTP, PLXDC2, PLXNA2, PLXNB1, PLXND1, PMM1, PMP22, PNPLA6, PNPO, POMGNT1, PON2, POR, PPARG, PPDPF, PPFIA1, PPIC, PPL, PPP2CB, PPP2R5A, PPP2R5B, PPT1, PRADC1, PRAM1, PRCP, PRDX1, PRKACA, PRKAR1A, PRKCE, PROS1, PSMB5, PSMC2, PTAFR, PTGR1, PTP4A1, PTPA, PTPMT1, PTPN13, PTPRB, PTPRG, PTPRM, PTPRU, PXDC1, PYGL, QDPR, QKI, QSOX1, RAB11FIP1, RAB20, RAB31, RAB3IL1, RAB42, RAB5C, RAB7A, RAB9A, RAMP3, RAP1GAP, RAP2B, RAPH1, RARRES1, RASGEF1B, RASGRF1, RASSF4, RASSF8, RBM47, RBMS2, RBP4, RBPMS, RCAN1, RCOR1, RENBP, REPS2, RFC2, RGCC, RGL1, RGL3, RHOB, RHOBTB1, RHOBTB2, RIMKLB, RMDN2, RMDN3, RNASE1, RNF13, RNF130, RNF135, RNF144B, RNF170, RNF217, RNH1, RNPEP, ROS1, RPN1, RPS6KA2, RRAD, RRAGD, RTKN2, RTN3, RTN4, RXRA, S100A10, S100A11, S100A6, S100A9, SAMHD1, SAT1, SAT2, SBDS, SCARB1, SCARB2, SCCPDH, SCD, SCEL, SCN7A, SCNN1A, SCPEP1, SCTR, SDC2, SDC3, SDCBP, SDS, SDSL, SEC14L1, SEC22B, SEC24D, SECISBP2L, SECTM1, SEL1L, SELENBP1, SELENON, SELENOP, SELENOW, SEMA3B, SEPTIN10, SERINC1, SERINC2, SERPINA1, SERPINB6, SERPING1, SERTAD1, SETD7, SFTA2, SFTPA1, SFTPA2, SFTPB, SFTPC, SFTPD, SGK1, SGMS2, SH3D19, SHANK3, SHB, SHTN1, SIDT2, SIGLEC1, SIGLEC7, SIGLEC9, SIK1, SIRPA, SLC11A1, SLC11A2, SLC12A4, SLC15A3, SLC17A5, SLC18B1, SLC19A2, SLC1A3, SLC22A3, SLC22A31, SLC25A23, SLC25A24, SLC26A11, SLC29A3, SLC2A8, SLC2A9, SLC31A1, SLC31A2, SLC34A2, SLC35A1, SLC35D2, SLC35F6, SLC37A2, SLC38A6, SLC39A8, SLC40A1, SLC46A1, SLC49A4, SLC4A2, SLC68A1, SLC6A4, SLC7A7, SLC7A8, SLC8A1, SLC8B1, SLCO2A1, SLCO2B1, SLIT2, SLPI, SMAD6, SMPDL3A, SMS, SNAP29, SNTB1, SNX24, SNX25, SNX27, SNX30, SNX4, SOAT1, SORBS3, SORT1, SPAG9, SPARCL1, SPI1, SPINT1, SPINT2, SPIRE1, SPR, SPRING1, SPRY4, SPTBN1, SQOR, SQSTM1, SREBF1, ST14, ST3GAL6, STARD13, STARD3NL, STARD8, STEAP4, STK40, STOM, STX12, STX3, STXBP1, SUMF2, SUSD2, SVEP1, SYNPO, SYT15, TACC1, TACC2, TACSTD2, TAF5L, TALDO1, TBC1D12, TBC1D2, TBX2, TBXAS1, TCEAL8, TCF21, TCF7L2, TCN2, TDP2, TEF, TEX2, TFCP2L1, TFPI, TFRC, TGFBR2, TGM2, THBD, THEMIS2, TIAM1, TIMM8B, TIMMDC1, TIMP2, TIMP3, TJP1, TKT, TLE2, TLR3, TLR4, TLR8, TM4SF1, TM6SF1, TM7SF3, TM9SF2, TMBIM1, TMBIM6, TMEM100, TMEM11, TMEM144, TMEM150B, TMEM164, TMEM165, TMEM219, TMEM33, TMEM37, TMEM54, TMEM59, TMEM63B, TMEM70, TMEM98, TMIGD3, TMPRSS2, TMT1A, TNFSF12, TNFSF13, TNNC1, TNS1, TNS2, TOB1, TOM1, TPCN1, TPP1, TPPP3, TPSAB1, TPST2, TRAM1, TREM1, TREM2, TRIM24, TSC22D1, TSPAN13, TSPAN14, TSPAN15, TSPAN4, TSPO, TST, TUSC3, TYROBP, UBE2A, UBL5, UBTD1, UBXN8, UNC13B, UPK3B, USF2, USP54, VAMP3, VAMP8, VAT1, VEGFB, VEGFD, VEPH1, VIM, VIPR1, VMO1, VNN1, VSIG2, VSIG4, VTI1B, VWA5A, VWF, WFS1, WIF1, WIPI1, WSB1, WSB2, WWC1, WWC3, WWTR1, YBX3, ZBED11, ZBTB16, ZDHHC3, ZEB2, ZFAND5, ZFHX3, ZFP36, ZFY, ZFYVE26, ZMIZ1, ZMYND15, ZNF331, ZNF358, ZNF438, ZNF697, ZNF710, ZNF813, ZNF91, ZYX

Column: 41467_2026_76814_MOESM2_ESM.xlsx-PTB_DGE_gene_lists__PTB_DGE-Unnamed_6
Genes (793): AAGAB, ABHD17A, ADD3, AEN, AGAP2, AGAP9, AIM2, AKAP8, AKNA, ANKRD10, ANKRD12, ANKRD13D, ANKRD20A1, ANKRD36, ANKRD36B, ANKRD36C, ANKRD44, ANKZF1, ANP32B, ANXA2R, ANXA6, AP1G2, APBA3, APBB1, APOBEC3D, APOBEC3G, ARGLU1, ARHGAP15, ARHGAP4, ARHGAP45, ARHGAP9, ARHGDIB, ARHGEF1, ASH1L, ASNS, ATAD2B, ATAD3A, ATF4, ATF7IP, ATM, ATP13A1, ATP2A3, ATP8B2, ATXN7, AURKAIP1, B3GAT3, B4GALT3, BAGE3, BANK1, BCAS4, BCL11B, BCL2, BICDL1, BIN1, BIN2, BIRC3, BIRC6, BLK, BLNK, BMERB1, BORCS8, BRD2, BRD4, BTBD6, BTG1, BTN3A1, BUB3, C12orf75, C3, C4orf46, C8orf74, C9orf40, CALML3, CAMK2D, CAMK4, CARD11, CARD8, CASP8, CCDC107, CCDC47, CCDC66, CCDC88B, CCDC88C, CCL19, CCL21, CCR4, CCR6, CCR7, CCT7, CD19, CD2, CD200, CD22, CD247, CD27, CD28, CD37, CD3D, CD3E, CD5, CD69, CD7, CD79A, CD79B, CD8A, CD96, CDC14A, CDC25B, CDC42EP3, CDC42SE1, CDC42SE2, CDK11A, CDK13, CDKN1B, CDKN2D, CERK, CGB2, CGGBP1, CHD2, CHKB, CHMP7, CHRFAM7A, CKS1B, CLDND1, CLEC17A, CLK1, CLSTN3, CLU, CMKLR2, CMTR1, CNN2, CNOT1, CNOT6L, CNTRL, COA1, CORO1A, CPNE1, CPNE5, CPSF6, CRKL, CRLF3, CSK, CSNK1G2, CST7, CTBP1, CTLA4, CUTA, CXCL13, CXCR3, CXCR4, CXCR5, CYBC1, CYFIP2, CYLD, CYTIP, DCK, DCLRE1C, DDX17, DDX39B, DDX5, DDX50, DEF6, DENND2D, DGKA, DGKZ, DHPS, DHX9, DIDO1, DIMT1, DNAJC5, DNASE1, DOCK2, DTX3, DUSP2, DUX4, DYRK1A, EAF2, EBF1, EEF1B2, EEF1D, EEF1G, EEIG1, EHD1, EIF3F, EIF4B, ELK3, ELK4, ELMO1, ELMO2, ELOA2, ELOVL5, EMB, EML3, EPB41, EPC1, EPM2AIP1, ERAP2, ERBIN, ETS1, FABP1, FAM117A, FAM193B, FAM3C, FAU, FBL, FBRS, FBXL8, FBXO44, FCF1, FCHSD2, FCMR, FCRL1, FCRL3, FCRL5, FDCSP, FDPS, FGD3, FIZ1, FLAD1, FLOT2, FLT3LG, FRG1, FUBP1, FUS, FYN, GAGE10, GALR3, GATA3, GCSAM, GFI1, GIMAP4, GIMAP7, GLS, GNB5, GNG2, GOLGA8A, GPR174, GPR18, GPR183, GPR52, GRAP, GRK2, GRK6, GSDMD, GTPBP1, GZMB, GZMK, H1-10, H1-2, H1-3, H1-4, H1-5, H2AC11, H2AC12, H2AC13, H2AC16, H2AC17, H2AC19, H2AC21, H2AC6, H2AC8, H2BC10, H2BC11, H2BC12L, H2BC14, H2BC15, H2BC17, H2BC18, H2BC3, H2BC4, H2BC5, H2BC7, H2BC8, H2BC9, H3C1, H3C10, H3C11, H3C12, H3C13, H3C15, H3C2, H3C3, H3C4, H3C7, H3C8, H4C1, H4C12, H4C13, H4C15, H4C2, H4C3, H4C4, H4C5, H4C6, H4C8, H4C9, HDAC10, HDAC7, HECA, HINT1, HLA-DOB, HLA-F, HMGB1, HMGB2, HNRNPA1, HNRNPA2B1, HNRNPDL, HNRNPH1, HNRNPH3, HSH2D, ICAM3, ICOS, IFITM1, IGLL5, IKBKE, IKZF1, IKZF3, IL24, IL2RB, IL7R, ILF3, ING1, INPP5D, INTS8, IP6K2, IRF3, IRF4, IRF8, ISG20, ITGA4, ITK, ITPKB, JAK3, JARID2, JAZF1, JMJD7, JPT2, KAT7, KDM2A, KDM4C, KDM5D, KIF22, KIR3DL1, KLC1, KLC2, KLF12, KLRB1, KLRG1, KLRK1, KMT2A, KMT2E, KRAS, KRTAP10-3, KRTAP12-3, KRTAP20-3, KRTAP4-7, KRTAP5-8, LAT, LAX1, LBR, LCE1D, LCK, LDB1, LDHB, LDLRAD4, LEF1, LENG8, LIMD2, LMNB1, LMO1, LPIN1, LSM14A, LTB, LUC7L3, LUM, LYRM2, MAL, MAP4K1, MAP4K2, MAP4K4, MAPK8IP3, MARCHF6, MARCKSL1, MAST3, MCM2, MCM5, MCOLN2, MDM4, MDN1, MEF2C, MEPCE, MFNG, MIDEAS, MIGA2, MLLT6, MOB3A, MS4A1, MSI2, MSTO1, MTMR1, MYBL2, MYCBP2, MYH9, MZB1, NAP1L4, NASP, NBPF15, NBPF19, NCOA5, NDE1, NFATC1, NFATC2, NFATC2IP, NFYA, NHERF1, NHP2, NIBAN3, NICN1, NIPA1, NKG7, NLRC3, NLRC5, NLRP1, NOP53, NPIPB3, NPIPB6, NPM1, NSUN5, NUCKS1, NUCLEOLIN, NUP88, OCIAD2, ODC1, OFD1, OGA, OGT, ORAI2, P2RX5, P2RY8, PARP1, PARP8, PATZ1, PAX5, PAXX, PBXIP1, PCED1A, PCED1B, PCF11, PCID2, PCNX2, PDCD4, PDE4D, PEX3, PGF, PGGHG, PHAX, PIEZO1, PIGL, PIK3C2B, PIK3CD, PILRB, PIM2, PIP4K2A, PKIG, PKN1, PLAC8, PLCG1, PLCG2, PLCL2, PLEKHF2, PLSCR3, PLXDC1, PNISR, PNN, PNRC2, POLR3K, POM121C, POU2AF1, POU2F2, POU5F1, PPM1K, PPP1CC, PPP1R2, PPP1R35, PPP2R5C, PPP3CC, PPP6R1, PRAMEF6, PRDM1, PRDX2, PRELID3B, PRF1, PRKCB, PRKCH, PRKD2, PRKX, PRMT8, PRPF3, PRPF38B, PRPF6, PRR5, PSD4, PSIP1, PTGDR, PTPN7, PTPRC, PTPRCAP, PVRIG, PYGO2, PYHIN1, R3HDM4, RACK1, RALGPS2, RASA2, RASA3, RASAL3, RASGRP2, RASSF2, RBM18, RBM33, RBM38, RBM39, RBM4, RBP5, RCSD1, RESF1, REXO4, RGS19, RHOF, RHOH, RIPOR2, RNASEH2B, RNASEH2C, RNF166, RPL10A, RPL11, RPL12, RPL13, RPL13A, RPL14, RPL15, RPL17, RPL18, RPL18A, RPL19, RPL21, RPL22, RPL23, RPL24, RPL26, RPL27, RPL27A, RPL28, RPL29, RPL30, RPL31, RPL32, RPL34, RPL35, RPL35A, RPL36, RPL36A, RPL37, RPL37A, RPL38, RPL39, RPL4, RPL41, RPL5, RPL6, RPL7, RPL7A, RPL8, RPL9, RPLP0, RPLP1, RPLP2, RPS10, RPS11, RPS12, RPS13, RPS14, RPS15, RPS15A, RPS16, RPS17, RPS18, RPS19, RPS2, RPS20, RPS21, RPS23, RPS24, RPS25, RPS26, RPS27, RPS27A, RPS28, RPS29, RPS3, RPS3A, RPS4X, RPS4Y1, RPS5, RPS6, RPS6KA3, RPS6KB2, RPS7, RPS8, RPSA, RSF1, RSRP1, RTP2, RUBCNL, S100B, SAMD10, SAMD3, SAP25, SARAF, SASH3, SBF1, SEC31B, SECISBP2, SELL, SENP6, SENP7, SEPTIN1, SEPTIN6, SEPTIN9, SERGEF, SERPINB9, SESN3, SF1, SF3B3, SFI1, SFPQ, SFRP2, SFSWAP, SFXN1, SH2D1A, SHFL, SIDT1, SIGIRR, SINHCAF, SIPA1, SIRAL2, SIRPG, SLC16A7, SLC27A4, SLC33A2, SLC35E2B, SLC38A1, SLC9B2, SLFN12L, SLFN5, SMCHD1, SMG1, SNCG, SNRNP70, SNRPA1, SNU13, SNX22, SP100, SP110, SP140, SP140L, SP7, SPDYE16, SPIB, SPOCK2, SPPL2B, SRSF1, SRSF11, SRSF2, SRSF3, SRSF5, SS18, STAMBPL1, STAT5B, STING1, STK17A, STK17B, STK4, STMN3, STRBP, STX1B, SUCO, SULT1A4, SUSD3, SYNRG, SYTL1, SYVN1, TAF1D, TAF7, TAGAP, TARBP1, TARDBP, TARP, TASOR2, TBC1D10A, TBC1D10C, TBC1D13, TBC1D3C, TCEA1, TCF4, TCF7, TENT5C, TESPA1, TFDP1, TGFBR3L, THEMIS, THY1, TIAL1, TIGIT, TIMM10B, TMA7, TMC8, TMEM106C, TMEM116, TMEM131L, TMEM154, TMEM259, TMEM50B, TMPO, TNFRSF13B, TNFRSF13C, TNFRSF25, TNK2, TOE1, TOP2B, TOX, TP53, TRABD, TRABD2A, TRAF3IP3, TRAF5, TRANK1, TRAT1, TRIB2, TRIM22, TRIM28, TSEN54, TSPYL2, TSTD1, TTC14, TTC39C, TUBA4A, TUSC2, TUT4, U2AF2, UBA52, UPF2, UPK3BL1, UPK3BL2, USP17L11, USP17L12, USP34, UTF1, VAMP1, VAMP2, VANGL2, VPREB3, VPS13B, WAS, WASHC1, WDR77, WDR82, WIPF1, WNT8A, XCR1, XKR6, YTHDC2, YWHAZ, ZAP70, ZBED5, ZBTB25, ZBTB37, ZC3H11A, ZC3H12D, ZDHHC18, ZFP36L1, ZFP36L2, ZNF208, ZNF276, ZNF28, ZNF346, ZNF394, ZNF417, ZNF461, ZNF587, ZNF705A, ZNF845, ZRANB2

Column: 41467_2026_76814_MOESM2_ESM.xlsx-PTB_DGE_gene_lists__PTB_DGE-Unnamed_7
Genes (558): A2M, ABCA1, ABCA3, ABCA8, ABCC5, ABCG1, ABHD5, ACAA2, ACADVL, ACAT1, ACE, ACOT1, ACOT2, ACP5, ACSS2, ACSS3, ADAM9, ADAP2, ADGRF5, ADGRL2, ADH1B, ADHFE1, ADI1, ADIRF, ADORA3, AFAP1L1, AGBL1, AGER, AHCYL2, AK1, AKAP13, AKR1B1, ALDH1A1, ALDH3A2, ALPL, ANK3, ANOS1, ANXA3, AOC3, AP1B1, APOC1, APOC2, APOE, AQP1, AQP4, ARHGAP29, ARHGEF17, ARHGEF26, ARHGEF38, ARRB1, ARRDC3, ARSD, ASAH1, ASL, ATOH8, ATP11A, ATP13A4, ATP1B1, AXL, B3GNT7, BAIAP2, BCAM, BIRC7, BLVRB, BMF, BMPR2, BOK, BTNL9, C16orf89, C19orf33, C1QC, C1QTNF5, C1orf116, C1orf162, C1orf198, C4BPA, C9orf152, CABLES1, CACHD1, CACNA2D2, CADM1, CAPN3, CAT, CAV1, CAV2, CCL14, CCL18, CD151, CD163, CD300A, CD36, CD55, CD59, CD93, CDC50B, CDCA7L, CDCP1, CDH1, CDH5, CDKN1C, CEACAM1, CEBPD, CERS2, CES1, CFD, CFL2, CFTR, CGN, CGNL1, CHP1, CHRDL1, CITED2, CKB, CLDN18, CLDN4, CLDN5, CLDN7, CLEC14A, CLEC3B, CLIC3, CLIC5, CLN6, CNN3, COL8A1, COLEC12, COQ2, CPM, CPT1A, CPVL, CRTAC1, CRYAB, CRYL1, CSF3R, CSRNP1, CTDSPL, CTSA, CTSC, CTSD, CTSF, CUEDC1, CXCL17, CXCL2, CYB5A, CYBRD1, CYP27A1, CYP4B1, DACH1, DAPK1, DAPK2, DDAH1, DHCR24, DHRS3, DKK3, DLC1, DMBT1, DNASE2, DOCK6, DPYSL2, DST, DSTN, DUOX1, DUOXA1, DUSP1, DUSP3, ECH1, ECHDC1, ECHDC3, EDIL3, EDNRB, EEPD1, EFNA1, EHD2, ELAPOR2, EMCN, EMP2, ENG, ENOSF1, EPAS1, EPB41L1, EPCAM, EPDR1, EPHX1, EPS8L2, ERBB3, ESAM, ESRP1, ESRP2, ETS2, ETV1, FABP4, FABP5, FAH, FAM177A1, FAM89A, FARP1, FASN, FBLN5, FCGRT, FCN3, FHL1, FILIP1, FLCN, FLRT3, FNBP1L, FOLR1, FOLR2, FOS, FOXF1, FRMD4A, FUCA1, FXYD3, GAA, GAB1, GAB2, GADD45B, GALC, GALNT12, GALNT18, GAS6, GATA2, GCHFR, GIPC1, GLDN, GLMP, GNB4, GNG12, GOLIM4, GPR34, GPRC5A, GPX3, GRN, GSTA4, GSTP1, GUSB, HBA1, HBA2, HBB, HEXA, HEY1, HGF, HHIP, HIF3A, HIP1, HLA-DMA, HMOX1, HOPX, HP, HPCAL1, HSDL2, HYAL2, ID1, IDH1, IFI27, IFIT1, IFITM10, IFT57, IMPA2, INMT, IRX2, IRX3, ITGA3, ITPRID2, JCAD, JDP2, KCNAB2, KCNJ5, KCTD12, KIDINS220, KITLG, KLF3, KLF4, KLF5, KLHDC8B, KRT18, KRT19, KRT7, KRT8, LAIR1, LAMA3, LAMA5, LAMB2, LAMC2, LAMP1, LAMP3, LANCL1, LAPTM4B, LDB2, LDLR, LEPR, LGMN, LHFPL6, LIFR, LIMCH1, LIMS2, LIPA, LMNA, LMO3, LMO7, LPCAT1, LPCAT3, LRPAP1, LRRC36, LRRK2, LTBP2, LTBR, MACF1, MAF, MAFB, MAGI3, MAL2, MALL, MAMDC2, MAOA, MAP3K20, MBIP, MCCC1, MCOLN1, MECOM, MEGF9, MERTK, MEST, MFAP4, MFSD2A, MGLL, MGP, MGST2, MID1IP1, MLPH, MMD, MPZL2, MRC1, MRPL14, MS4A4A, MS4A6A, MS4A7, MSR1, MTCH1, MTURN, MTUS1, MUC1, MYH14, MYL9, MYO1B, MYO5C, MYRF, NAGLU, NAPSA, NCKAP1, NDNF, NDST1, NEBL, NECAB3, NFIX, NHERF2, NHSL1, NHSL3, NINJ2, NKX2-1, NPC2, NPNT, NR4A1, NR4A2, NRGN, NTN4, OLR1, OR2AP1, OR9G9, OSBPL1A, PAPSS2, PARD6B, PCYOX1, PDK4, PEAK1, PEBP1, PEBP4, PECAM1, PEG10, PER1, PFKFB3, PGC, PHACTR1, PHKB, PHYHD1, PI4K2B, PIGR, PITPNM2, PLA2G15, PLA2G4F, PLAAT3, PLCH1, PLD3, PLEKHG5, PLIN2, PLLP, PLS3, PLXNA2, PLXNB1, PMM1, PMP22, PNPLA6, PON2, POR, PPARG, PPDPF, PPL, PPP2R5A, PRKCE, PROS1, PTP4A1, PTPN13, PTPRB, PTPRG, PTPRM, RAB11FIP1, RAB42, RAMP3, RAP1GAP, RAPH1, RASGRF1, RASSF8, RBMS2, RBP4, RBPMS, RCOR1, RENBP, REPS2, RGCC, RGL1, RGL3, RHOB, RHOBTB1, RHOBTB2, RIMKLB, RMDN3, RNASE1, ROS1, RPS6KA2, RRAD, RTKN2, SAMHD1, SAT2, SBDS, SCARB1, SCARB2, SCCPDH, SCD, SCEL, SCN7A, SCNN1A, SCTR, SDC3, SDS, SEC14L1, SECISBP2L, SELENBP1, SELENOP, SELENOW, SFTA2, SFTPA1, SFTPA2, SFTPB, SFTPC, SFTPD, SH3D19, SHANK3, SIDT2, SIGLEC1, SIK1, SLC12A4, SLC18B1, SLC19A2, SLC22A3, SLC22A31, SLC25A23, SLC26A11, SLC2A8, SLC34A2, SLC35F6, SLC40A1, SLC46A1, SLC6A4, SLCO2A1, SLCO2B1, SLIT2, SLPI, SMAD6, SMPDL3A, SMS, SNX24, SNX25, SNX30, SPARCL1, SPINT2, SPRING1, SPRY4, SPTBN1, SREBF1, ST14, STARD13, STXBP1, SUMF2, SUSD2, SVEP1, SYNPO, SYT15, TACC1, TACC2, TACSTD2, TBC1D12, TBX2, TBXAS1, TCF21, TFCP2L1, TFPI, TGFBR2, TJP1, TLE2, TLR3, TLR4, TM4SF1, TM7SF3, TMEM100, TMEM37, TMEM54, TMEM63B, TMEM98, TMIGD3, TMPRSS2, TMT1A, TNFSF13, TNNC1, TNS2, TPCN1, TPP1, TPPP3, TPSAB1, TPST2, TREM2, TSPAN13, TSPAN15, TSPAN4, TST, UNC13B, UPK3B, USP54, VEGFD, VIPR1, VSIG2, VSIG4, VWF, WIF1, WWC1, WWTR1, ZBTB16, ZFHX3, ZFP36, ZFYVE26, ZNF331
